Paper: PMC7140534
Source: Rummagene, which extracts columns of genes from supplementary tables. Genes are given as human symbols even where the study used another organism, and not in the table's order.

Column: cells-09-00636.nxml--Target_Name
Caption: peroxiredoxin (PRDX)-1, and glutathione peroxidase (GPX)-1 were calculated. Primer sequences were as follows in **Table 1**  Primer sequences for qRT-PCRSTC1STC2SOD1SOD2PRDX1GPX1P16P21GAPDH
Genes (8): CDKN2A, PRDX1, SOD2, STC2, STC1, GPX1, GAPDH, SOD1
